Paper: PMC9800604 (part 7 of 9)
Gene lists read by software from the paper's tables and supplementary files (Rummagene). Names were converted to human gene symbols, whatever the organism studied; row order is not kept.

Column: Table_4.xlsx-subcluster_1_severe_vs_healthy-CD16_CD8_TEMRA_1_severe_vs_healthy
Genes (791): AAK1, ABHD14B, ABI1, ABI3, ACADVL, ACAP1, ACIN1, ACSL5, ACTN4, ADAM8, ADD1, ADGRG1, AGK, AHNAK, AKIRIN1, ALDOA, ALKBH5, ALKBH7, ALOX5AP, ANKHD1, ANKRD12, ANKRD44, ANP32A, ANP32E, ANTKMT, ANXA2, ANXA7, AP2M1, APH1A, API5, APOBEC3C, ARAP2, ARF1, ARHGAP1, ARHGAP25, ARHGAP30, ARHGAP45, ARHGEF1, ARID5B, ARL2BP, ARL4C, ARL6IP1, ARL8B, ARPC1B, ARPC2, ARPC3, ARPC5L, ASAH1, ASB8, ASH1L, ATF7IP, ATP2A3, ATP5F1A, ATP5F1D, ATP5MC2, ATP5MG, ATP6AP1, ATP6V0D1, ATP6V1G1, BAG6, BATF, BAX, BAZ1A, BBLN, BCAP31, BCL7B, BET1L, BEX2, BIN2, BLOC1S1, BLOC1S4, BRD2, BSG, BTF3, C16orf54, C1QBP, C1orf162, C1orf21, CALCOCO2, CALM1, CALR, CAMK4, CAMLG, CAPN2, CASP4, CCAR1, CCDC107, CCDC25, CCDC69, CCL4, CCL5, CCNDBP1, CCNG1, CCNL2, CCT3, CD164, CD244, CD2BP2, CD3D, CD3G, CD47, CD69, CD7, CDC25B, CDC42EP3, CDIPT, CDKN1B, CENPC, CEP57, CHCHD7, CHD2, CHD9, CHMP4A, CHURC1, CIAO2B, CIRSR, CISD3, CITED2, CLEC2B, CLEC2D, CLIC3, CLK3, CLN3, CLPP, CMC1, CNIH1, CNOT8, COMT, COPB2, COPE, COTL1, COX14, COX5A, COX6B1, COX6C, COX7A2L, CRBN, CRIP1, CRTAP, CSNK1A1, CST7, CTNNB1, CTSA, CTSC, CTSW, CUL4A, CUTA, CXCR3, CXCR4, CYFIP2, CYLD, CYRIB, CYTH1, DARS1, DBI, DCAF5, DCAF8, DCTN3, DDIT4, DDX39B, DDX3X, DDX5, DDX54, DEDD2, DHX15, DIP2A, DNAJB1, DNAJB14, DNAJB6, DNAJC8, DOCK8, DUSP1, DUSP2, DYNLT3, ECH1, EDF1, EEF1D, EHMT1, EID1, EIF3A, EIF3J, EIF3K, EIF3M, EIF4E2, EIF4G1, EIF5B, EMC7, EMG1, ENO1, ENOPH1, EOMES, EPRS1, EPS15, ERG28, ERGIC3, ERH, ETS1, EWSR1, EZR, F2R, FAAP20, FAM174C, FBXO3, FCGR3A, FCRL3, FDFT1, FGD3, FGFBP2, FIP1L1, FKBP5, FKBP8, FLI1, FNTA, FOXN3, FOXP1, FPGS, FRYL, FUS, FXR1, FXYD5, GABARAPL2, GADD45B, GANAB, GAPDH, GATA3, GBP5, GCLM, GDI1, GHITM, GID8, GIMAP6, GIT2, GLIPR1, GMCL1, GNAS, GNLY, GOLGA4, GPR108, GPR171, GPR174, GPR68, GPS2, GRAMD1A, GRK6, GRSF1, GTF2H5, GTF2I, GYPC, GZMB, GZMH, GZMK, GZMM, H1-4, H2AZ2, H3-3B, H4C3, HACD4, HBP1, HCLS1, HECTD1, HERC5, HERPUD1, HLA-B, HLA-DPA1, HLA-DPB1, HLA-DQA1, HLA-DQA2, HLA-DQB1, HLA-DRA, HLA-DRB1, HLA-DRB5, HLA-F, HM13, HMGB1, HMGB2, HMGN3, HMOX2, HNRNPA0, HNRNPA1, HNRNPA2B1, HNRNPA3, HNRNPH1, HNRNPH3, HOPX, HPCAL1, HPS1, HSD17B11, HSP90AB1, HSPA5, ID2, IDH2, IDS, IER2, IFNAR2, IFT25, IKZF1, IL10RA, IL27RA, IL2RB, IL2RG, IL7R, INPP4B, INTS11, IQGAP2, ISG15, ISG20, ITCH, ITGB1, ITGB1BP1, ITGB7, ITM2A, JPT1, JTB, JUNB, KCNA3, KCNAB2, KDELR1, KHDRBS1, KIF21A, KIR3DL2, KLF12, KLF2, KLF6, KLRC2, KLRF1, KLRG1, KLRK1, KMT2E, KPNB1, KRAS, LAG3, LAMP1, LAMTOR5, LASP1, LAT, LBH, LCP1, LCP2, LDHA, LDLRAP1, LGALS1, LIME1, LITAF, LMAN2, LPCAT1, LSM3, LSM5, LSM8, LTAP1, LTB, LY75, LY9, LYPLA2, LYRM2, LYST, MAD1L1, MAP3K8, MAP4, MAPRE2, MATK, MAX, MAZ, MBNL1, MCL1, MCRS1, ME2, MEAF6, MECP2, METTL26, MGST3, MICOS10, MICOS13, MIEN1, MKRN1, MOB1A, MOB3A, MORC3, MPC2, MPHOSPH8, MRFAP1, MRPL10, MRPL20, MRPL3, MRPL34, MRPL41, MRPL57, MRPS12, MRPS18B, MRPS21, MRPS26, MRPS5, MS4A1, MT-ATP6, MT-ATP8, MT-CO3, MT-CYB, MT-ND1, MT-ND2, MT-ND3, MT-ND4, MT-ND4L, MT-ND5, MT-ND6, MT1F, MT2A, MTCH1, MTDH, MTLN, MTRFR, MYH9, MYL6, MYO1G, MZT2B, N4BP2L2, NAA38, NAP1L1, NBDY, NCBP2AS2, NCOR2, NDUFA12, NDUFB11, NDUFB5, NDUFB9, NDUFC1, NDUFS2, NDUFS5, NEDD8, NELL2, NHERF1, NHP2, NIN, NINJ1, NKG7, NKTR, NLRC3, NME2, NONO, NOP10, NOP56, NR1H2, NSG1, NT5C, NT5C3A, NUCB2, OAZ1, ODF2L, OGA, OGFR, OGT, OSTC, P2RY10, P2RY8, PABPC1, PABPC4, PARK7, PAXX, PCBP1, PCID2, PDAP1, PDCD5, PDCD6IP, PDLIM2, PDXDC1, PEBP1, PHB1, PHF1, PHF11, PIAS1, PIK3R1, PILRB, PIM1, PIN4, PKN1, PLEK, PLP2, PLSCR3, PNKP, POLDIP2, POLR2B, POLR2G, POLR2I, POLR2K, POMP, POP5, PPDPF, PPID, PPM1M, PPP1CA, PPP1CB, PPP1R21, PPP4C, PRDX5, PRDX6, PRF1, PRKCB, PRKCH, PRKCSH, PRKD2, PRPF40A, PRPF8, PRPSAP1, PRR13, PRRC2B, PRRC2C, PSMA4, PSMA5, PSMB4, PSMB9, PSMC3, PSMC4, PSMD8, PSME1, PSME2, PSMG2, PTBP1, PTGDR, PTGER4, PTGES3, PTP4A2, PTPN22, PTPN7, PTPRCAP, PTRHD1, PUM1, PXN, PYCARD, PYCR2, PYURF, RAB11A, RAB11B, RAB5IF, RAB6A, RABGAP1L, RACK1, RALGAPA1, RAP2B, RASA3, RASAL3, RBL2, RBM3, RBM4, RBMX, RBX1, RCBTB2, RCSD1, REEP5, RER1, RFTN1, RHOF, RIC8A, RNASEK, RNF125, RNF181, RNF213, RNF216, RNF34, RNF44, RPA1, RPL11, RPL18, RPL28, RPL31, RPL36AL, RPL7A, RPL7L1, RPLP0, RPLP1, RPN2, RPS13, RPS15A, RPS19, RPS26, RPS27, RPS27L, RPS29, RPS4X, RPS4Y1, RPS8, RRAS2, RSAD1, RSRC2, RSRP1, RTN4, RWDD1, S1PR1, S1PR5, SACM1L, SAP30BP, SAT1, SCAF11, SCAMP2, SCAMP3, SCAPER, SCML4, SCP2, SDF4, SDHD, SEC11C, SEC31A, SECISBP2, SELENOF, SELENOM, SELENOT, SENP6, SEPHS2, SEPTIN1, SEPTIN2, SERF2, SERPINB1, SERPINB6, SET, SETD5, SF3A1, SF3B1, SF3B4, SF3B6, SH2D2A, SH3BGRL, SH3BGRL3, SH3BP1, SH3BP5, SHFL, SHKBP1, SIVA1, SKAP1, SKAP2, SLA2, SLAMF6, SLAMF7, SLBP, SLC25A36, SLC25A5, SLC25A6, SLC35E2B, SLC3A2, SLFN5, SMAP1, SMDT1, SMIM19, SMS, SMU1, SNAP23, SNRNP70, SNRPF, SNU13, SNX3, SORL1, SP110, SPCS2, SPG21, SPN, SPOCK2, SPPL2A, SPSB3, SPTAN1, SRGN, SRP72, SRRM1, SRSF1, SRSF11, SRSF4, SRSF9, SSH2, SSNA1, SSR1, SSR3, STARD3NL, STAT3, STAT5A, STAU1, STING1, STK10, STK38, STMN1, STOM, STX16, STXBP2, SUB1, SUN2, SUPT16H, SVIP, SYF2, SYNC, SYNGR2, SYTL1, SYTL3, SZRD1, TAGAP, TALDO1, TANK, TAPBP, TAX1BP1, TBK1, TBX21, TC2N, TCEA1, TCEAL4, TCF7, TCIRG1, TECR, THOC2, THOC7, TIMMDC1, TKT, TLE5, TM9SF2, TMBIM4, TMC6, TMED5, TMEM109, TMEM123, TMEM14B, TMEM179B, TMEM258, TMEM35B, TMEM43, TMEM9B, TMSB4X, TNFAIP3, TNFRSF1B, TNKS2, TNRC6B, TOMM20, TOP1, TOX4, TPD52, TPI1, TPST2, TRA2A, TRA2B, TRAF3IP3, TRAF5, TRAM1, TRIM14, TRIM27, TRPC4AP, TSC22D3, TSC22D4, TSTD1, TUBA1B, TWF2, TYROBP, UBAC2, UBC, UBE2B, UBE2D2, UBE2D3, UBE2E3, UBE2I, UBE2J2, UBE2L3, UBE2N, UBTF, UCP2, UHMK1, UQCR11, UQCRFS1, UQCRH, UTRN, VAMP5, VEZF1, VIM, VPS26A, VPS26B, VSIR, WASF2, WDR33, WHAMM, WSB1, XBP1, XCL1, XCL2, XPA, XRN1, YIPF3, YWHAB, YWHAQ, ZAP70, ZBTB38, ZC3H15, ZEB2, ZFAND6, ZFP36, ZFP36L1, ZFP36L2, ZMYM5, ZNF148, ZNF22, ZNF655, ZNF766, ZRANB2

Column: Table_4.xlsx-subcluster_1_severe_vs_mild-CD16_CD8_TEMRA_1_severe_vs_mild
Genes (323): ABI1, ACO2, ACTN4, ADGRG1, AGTRAP, AKNA, ALOX5AP, ANTKMT, ANXA5, APH1A, APOBEC3C, APOBEC3G, ARF4, ARHGAP9, ARHGEF3, ARID4B, ARL2, ARL2BP, ARPC3, ARRB2, ATP5MG, BAX, BLOC1S4, BRD2, BTF3, BTN3A3, BUB3, C12orf75, C1QBP, C1orf162, CAMLG, CAPZA1, CASP4, CBLB, CCDC12, CCDC59, CCDC69, CCL4, CCL4L2, CCL5, CD160, CD27, CD300A, CD3G, CD44, CD48, CD63, CD69, CD7, CD74, CD8B, CHD2, CHST12, CIAO2A, CIB1, CMC1, CNOT7, COTL1, COX6B1, CPNE3, CSDE1, CTSA, CTSW, CWC15, CXCR3, CXCR4, CYB561D2, CYCS, CYRIB, DCTN2, DDIT4, DDX6, DNAJB6, DNAJC19, DUSP2, EEF1D, EIF2AK2, EIF3I, EIF5A, EIF5B, ENOPH1, EOMES, ERAP2, ERG28, ETS1, EVL, EZR, FAAP20, FAM174C, FBXW5, FCMR, FCRL3, FDFT1, FGFBP2, FKBP5, FOS, FOXP1, FUS, FYN, GAPDH, GIMAP6, GMFG, GNAS, GNLY, GPR171, GPR174, GPS2, GSTK1, GTF3A, GYPC, GZMA, GZMB, GZMH, H1-3, H1-4, H2AZ2, HERPUD1, HLA-A, HLA-C, HLA-DPA1, HLA-DPB1, HLA-DQA1, HLA-DQB1, HLA-DRA, HLA-DRB1, HLA-DRB5, HMGN2, HMGN3, HNRNPA0, HNRNPH3, HNRNPK, HPCAL1, HSP90B1, HSPA4, HSPA8, ICAM2, IDH2, IDS, IER2, IFI16, IFI6, IFITM1, IFITM3, IFT25, IK, IL10RA, IL2RB, IL7R, IQGAP2, ISCU, ISG20, ITGB2, JAK1, JPT1, JTB, JUNB, KCNA3, KCNAB2, KHDRBS1, KLF2, KLRB1, LAG3, LAMP1, LAMTOR4, LEPROTL1, LGALS1, LIME1, LMBRD1, LSM3, LSM4, LTB, LUC7L2, LY9, LYAR, LYRM2, MAD1L1, MAGOH, MAP3K8, MED15, MIEN1, MRPL16, MRPL9, MT-ATP6, MT-CO3, MT-CYB, MT-ND1, MT-ND2, MT-ND3, MT-ND4, MT-ND4L, MT-ND5, MT-ND6, MT1F, NCOR2, NDUFB9, NIN, NINJ1, NME2, NONO, NOP53, NPC2, NUCLEOLIN, NUDT21, OSTC, OTUB1, PAPOLA, PCBP1, PDAP1, PDCD6IP, PDLIM2, PIK3R1, PIM1, PLAC8, POLR2I, POMP, PPP2R5C, PRKCB, PRKCSH, PRRC2C, PSMA4, PSMD8, PTPN2, PTRHD1, PUF60, PYCARD, RABGAP1L, RAD23A, RBM22, RBM3, RBM6, RFTN1, RNF19A, RNF213, RPA1, RPL22L1, RPLP1, RPS11, RPS2, RPS26, RPS4Y1, RPS7, RRP7A, RSBN1, RUNX3, S1PR1, SAP30BP, SCAND1, SCML4, SDHA, SEC11C, SELENOT, SEPTIN6, SERPINB1, SH2D2A, SH3BGRL, SH3BGRL3, SHFL, SLA2, SLC25A5, SLC25A6, SLTM, SMIM19, SNRPF, SNX3, SPN, SRP72, SSH2, SSNA1, SUGT1, SUPT16H, SVIP, SYNE2, SYTL3, TAF7, TALDO1, TAP1, TAPBP, TBX21, TCF7, TGOLN2, THYN1, TKT, TLE5, TMED10, TMEM123, TMEM256, TMEM50A, TMSB4X, TNFAIP3, TNFRSF1A, TPST2, TRA2B, TRAF3IP3, TRAPPC3, TRAPPC6A, TSC22D3, TTC39C, TUBA1A, TUBA1B, TXNIP, TYROBP, U2AF2, UBAC2, UBE2L3, UBE2N, UBXN4, UNC119, VAPA, VPS26A, WAPL, WBP2, XAF1, XBP1, XCL1, YIPF3, YTHDF2, YWHAQ, YY1, ZFP36L1, ZFR, ZNF22, ZNF24, ZNF800

Column: Table_4.xlsx-subcluster_2_severe_vs_mild-CD16_CD8_TEMRA_2_severe_vs_mild
Genes (330): ABCF1, ABI3, ACO2, ACP1, ADAR, ADGRG1, ADIPOR1, AGTRAP, AKIRIN2, ALKBH7, ALOX5AP, ANXA2, ANXA4, ARHGAP10, ARHGAP9, ARHGEF3, ARL4C, ARRB2, ASCL2, ATP5F1C, ATP5F1D, ATP5ME, ATP6V0E1, BAX, BST2, BTF3, BTG1, BTG2, C12orf57, CAPN1, CASP4, CBLB, CCL3, CCL4, CCL4L2, CCNL1, CD300A, CD320, CD46, CD52, CD7, CD74, CD8B, CDKN2D, CELF2, CFLAR, CHI3L2, CLEC2B, CMC1, COPB1, CORO1B, COX4I1, COX5B, CPNE3, CTR9, CXCR4, CYFIP2, DCXR, DDIT4, DDX21, DENR, DERL1, DHPS, DNAJA1, DUSP2, DUT, EBP, EEF1D, EGLN2, EIF1AX, EIF2S3, EIF3F, EIF3K, EIF4A1, EIF4A2, EIF5A, EIF6, EMB, EMD, EML4, EPB41, EPSTI1, ERAP2, ERICH1, ERLEC1, ERVK3-1, F2R, FAM133B, FGFBP2, FGFR1OP2, FKBP5, FKBP8, FYN, FYTTD1, GABARAPL1, GAPDH, GATA3, GIMAP7, GLOD4, GLTP, GMFG, GNAI2, GNLY, GORASP2, GPR108, GSTP1, GYPC, H1-3, H1-4, H4C3, HACD4, HENMT1, HERPUD1, HIGD2A, HLA-A, HLA-DPA1, HLA-DPB1, HLA-DRA, HLA-DRB1, HLA-DRB5, HNRNPA3, HOPX, HSP90AA1, HSP90AB1, IAH1, IDI1, IFI16, IFI6, IFITM1, IFITM2, IFITM3, IL2RB, IQGAP2, IRF7, IRF9, ISG15, ITGB2, ITM2A, JAZF1, JPT1, JUN, JUNB, KDELR2, KHDRBS1, KIR2DL3, KIR3DL2, KLRB1, KLRC2, KLRG1, LAG3, LAIR1, LAT, LCK, LDHB, LGALS1, LSM14A, LYAR, M6PR, MACF1, MANF, MAP1LC3B, MCL1, MCUB, MEA1, MED4, METTL9, MMADHC, MRFAP1L1, MRPL41, MT-ATP6, MT-ATP8, MT-CO1, MT-CO2, MT-CO3, MT-CYB, MT-ND1, MT-ND2, MT-ND3, MT-ND4, MT-ND4L, MT-ND5, MT-ND6, MT1F, MT2A, MTLN, MX1, NACA, NAP1L1, NARF, NCOR2, NDUFA10, NDUFA7, NDUFB1, NDUFB10, NDUFB2, NDUFB7, NDUFB8, NDUFS5, NECAP2, NELFCD, NFKBIA, NINJ1, NKG7, NKTR, NOP10, NPC2, NPRL2, NSA2, NSD3, OFD1, OSTC, PARP9, PCBP1, PDCD4, PGLS, PIK3R1, PIM1, PLAC8, POLE3, POLR2K, POLR2L, PPDPF, PPP1CC, PPP1R11, PRDX2, PRF1, PRKCSH, PRMT2, PRPF6, PRSS23, PSMA5, PSMB2, PSMB8, PTP4A2, PTPN7, PTPRA, PTRHD1, PYCR2, PYHIN1, RAB27A, RASAL3, RASSF1, RBX1, RCN2, RGS10, RNF213, ROCK1, RPL27A, RPL37A, RPS11, RPS13, RPS15A, RPS16, RPS2, RPS26, RPS27L, RPS29, RPS4Y1, RPS7, RPS8, S1PR1, S1PR4, SAMD9L, SCAMP2, SDF2, SERINC1, SERPINB6, SH2D2A, SH3BGRL3, SH3BP1, SLC25A11, SLC25A6, SLFN5, SMDT1, SMIM29, SMS, SNRPB2, SNW1, SOD1, SP110, SPN, SPOCK2, SPON2, SRSF7, SS18L2, SSBP4, STAT1, STK17A, STK17B, STK38, SUB1, SUMO2, SUN2, SYTL3, TAF7, TAOK3, TAP1, TAPBP, TGFB1, TIGIT, TKT, TMBIM1, TMED9, TMEM160, TMSB4X, TPM4, TPR, TSC22D3, TSPO, TUBA4A, TYROBP, UBA52, UBE2F, UBE2L6, UCP2, UXT, VCP, VKORC1, VPS4A, WDR45, XAF1, XBP1, XCL1, ZEB2, ZFAND6, ZFP36, ZFP36L1, ZFP36L2, ZMAT2, ZYX

Column: Table_4.xlsx-subcluster_3_mild_vs_healthy-CD16_CD8_TEMRA_3_mild_vs_healthy
Genes (959): AATF, ABCF1, ABHD14A, ABI3, ABRACL, ABT1, ACAA2, ACBD6, ACSL5, ACSS1, ACTN4, ADAM10, ADAR, ADGRE5, ADGRG1, ADRB2, ADSS2, AHNAK, AIMP1, AIP, AK3, AKAP9, AKNA, ALKBH5, ALOX5AP, AMD1, ANAPC5, ANKLE2, ANKRD11, ANKRD44, ANKRD49, ANP32A, ANTKMT, ANXA11, ANXA2R, APEX1, APH1A, API5, APOBEC3G, APRT, ARF3, ARHGAP15, ARHGAP17, ARHGAP4, ARHGAP45, ARHGEF1, ARHGEF6, ARID1B, ARIH2, ARL4C, ARL5A, ARLN, ARMC1, ARPC2, ARPC4, ARPC5, ARPC5L, ARPP19, ARRB2, ASH1L, ATF1, ATM, ATP1A1, ATP5F1E, ATP5MC1, ATP5MC2, ATP5MJ, ATP5PB, ATP6V0C, ATP6V0D1, ATP6V0E1, ATP6V1G1, BAX, BAZ1A, BAZ1B, BAZ2A, BCAP31, BCLAF1, BIRC6, BLOC1S1, BORCS7, BPTF, BRD3, BRD8, BRK1, BRWD1, BSG, BST2, BTF3, BTG1, BTN3A3, C11orf21, C12orf57, C1D, C1QBP, C1orf162, CABIN1, CALM1, CALM2, CALR, CANX, CAP1, CAPRIN1, CAPZA1, CAPZA2, CAPZB, CARD16, CARHSP1, CASP1, CASP8, CCDC12, CCDC124, CCDC88C, CCL4, CCND2, CCS, CCSER2, CCT2, CCT3, CCT4, CCT8, CD2, CD244, CD27, CD2BP2, CD300A, CD320, CD3G, CD44, CD52, CD58, CD6, CD63, CD69, CD7, CD74, CD84, CD8B, CD96, CDC42EP3, CDC42SE1, CDC42SE2, CDK17, CDK4, CDK5RAP3, CENPC, CFAP97, CFL1, CHD4, CHFR, CHORDC1, CHURC1, CIAO1, CIAO2B, CIAPIN1, CIB1, CIRSR, CISD3, CKLF, CLEC2B, CLIC1, CLIC3, CLK1, CLTA, CMAS, CMC1, CMTM3, CNBP, CNN2, COA1, COA6, COPB2, CORO1A, COTL1, COX6B1, COX7A2, COX7A2L, CPSF3, CRIP1, CRLF3, CS, CST7, CTDSP1, CTSS, CWC22, CWC25, CXCR4, CYB561, CYB5B, CYFIP2, CYTH1, CYTH4, DAD1, DAPK3, DARS1, DCAF10, DCTN2, DCTN3, DDIT4, DDOST, DDRGK1, DDX1, DDX19A, DDX39A, DDX39B, DDX3X, DDX3Y, DDX46, DDX5, DDX54, DEDD2, DEF6, DENND1C, DERL1, DGCR6L, DGKD, DHX8, DMAC1, DNAJA2, DNAJB1, DNAJB14, DNAJC19, DNTTIP2, DOCK8, DOK2, DPP7, DPYD, DRAP1, DTX3L, DUSP12, DYNLL1, DYNLT3, EAPP, ECD, ECH1, EFHD2, EFR3A, EHD1, EIF1AX, EIF1B, EIF2B5, EIF2S1, EIF2S2, EIF2S3, EIF3A, EIF3E, EIF3H, EIF3K, EIF3L, EIF3M, EIF4A2, EIF5, ELAVL1, ELOA, ELOC, EMC4, EMC6, EMC7, EMD, EML4, EOMES, EPS15, ERAP2, ERICH1, ERP44, ESD, ETFA, EVI2A, EVI2B, EVL, FAM107B, FAM133B, FAM162A, FAM174C, FAM199X, FBL, FBXW5, FCGR3A, FCMR, FCRL3, FCRL6, FDPS, FGD3, FGFBP2, FGR, FIP1L1, FKBP11, FKBP8, FLI1, FLOT1, FLOT2, FNTA, FOXO3, FOXP1, FRYL, FTL, FYTTD1, GABARAP, GABARAPL2, GADD45B, GANAB, GAPDH, GAPVD1, GART, GATA3, GBP5, GCC2, GHITM, GIMAP4, GIMAP6, GIMAP7, GLIPR1, GLOD4, GMPR2, GNB2, GNPTG, GOLGA4, GOLM2, GON4L, GOPC, GPATCH8, GPCPD1, GPN1, GPR108, GPR174, GPS1, GRK6, GSK3B, GSS, GTF2F1, GTF2I, GUK1, GZMB, GZMH, H1-3, H1-4, HADHA, HADHB, HARS1, HDAC3, HERPUD2, HK1, HLA-A, HLA-B, HLA-DPB1, HLA-DQA1, HLA-DQA2, HLA-DQB1, HLA-DRA, HLA-DRB1, HLA-DRB5, HMGB1, HMGB2, HMGN1, HMOX2, HNRNPA1, HNRNPC, HNRNPH1, HNRNPH2, HNRNPH3, HNRNPM, HNRNPUL1, HNRNPUL2, HOPX, HPCAL1, HSD17B11, HSP90AB1, HSP90B1, HSPA9, HSPE1, IAH1, ICAM3, ID2, IDH3G, IDI1, IFI16, IFI27L2, IFI6, IFITM1, IFITM2, IFITM3, IFNAR2, IK, IKZF1, IKZF2, IL10RA, IL7R, ILKAP, IMP3, INPP5D, INTS11, IPO5, IQGAP1, IQGAP2, ISG15, ISG20, ITCH, ITGA4, ITGB1, ITGB1BP1, ITGB7, ITM2A, JUN, JUNB, KANSL1, KAT7, KCNA3, KCNAB2, KDM2B, KDM5A, KDM5B, KGD4, KHDRBS1, KIR2DL3, KIR3DL2, KLF10, KLF6, KLRB1, KLRC2, KLRD1, KMT2A, KMT2E, KPNB1, KXD1, LAMP1, LAMTOR1, LAPTM4A, LAPTM5, LASP1, LAT, LDLRAP1, LEPROTL1, LETMD1, LGALS1, LILRB1, LIME1, LITAF, LIX1L, LMF2, LMO4, LNPEP, LPAR6, LPCAT1, LPXN, LRBA, LSM2, LSM6, LSM8, LY6E, LY9, LYPLA1, LYST, MAD2L2, MAEA, MAP3K8, MAP7D1, MBNL1, MCRS1, MCUB, MDH2, MEI1, METAP2, METTL23, MGAT2, MGMT, MIB2, MICOS10, MIF4GD, MIIP, MLX, MMADHC, MOB2, MOB3A, MORC3, MRFAP1, MRFAP1L1, MRPL10, MRPL14, MRPL16, MRPL3, MRPL49, MRPL51, MRPL54, MRPS10, MRPS18B, MRPS2, MRPS23, MRPS7, MT-ATP6, MT-ATP8, MT-CO3, MT-CYB, MT-ND2, MT-ND3, MT2A, MTCH1, MTIF3, MTR, MX1, MYADM, MYCBP2, MYO1G, NAA50, NCBP2AS2, NCOR2, NDUFA3, NDUFA6, NDUFB10, NDUFB6, NDUFB7, NDUFB9, NDUFC1, NDUFC2, NDUFS5, NFATC2, NFATC3, NFKBIA, NIN, NINJ1, NKAP, NKAPD1, NKG7, NLRC3, NLRC5, NMRAL1, NONO, NOP53, NOP58, NOSIP, NPC2, NPM1, NR3C1, NRBP1, NSA2, NSG1, NSMCE1, NT5C, NUCKS1, NUDC, NUP54, NUTF2, OGA, OGDH, OGFR, OPTN, OS9, OST4, OSTC, P2RY8, PABPC1, PAFAH1B3, PARP8, PATL2, PBXIP1, PCBP1, PDCD10, PDCD5, PDCD6, PDCD6IP, PDCD7, PDE6D, PFDN2, PHF20, PHKG2, PHYKPL, PIK3CD, PIK3R5, PIP4P1, PITHD1, PITPNC1, PLAC8, PLEK, PLEKHF1, PLEKHJ1, PNKD, PNN, PNPLA8, POLR2E, POLR2F, POLR3GL, POLR3K, PPDPF, PPHLN1, PPIB, PPIG, PPP1CA, PPP1R12A, PPP1R7, PPP2R5C, PPP3CC, PPP4R3B, PPP6R1, PPWD1, PRDM2, PRDX5, PRDX6, PRF1, PRKCH, PRMT2, PRPF19, PRPF38B, PRPF40A, PRPF6, PRPF8, PRR5, PRR5L, PRRC2A, PRRC2B, PRRC2C, PRSS23, PSAP, PSIP1, PSMA1, PSMA5, PSMB4, PSMC3, PSMD5, PSMD6, PSMD7, PSMD9, PSMF1, PTGER2, PTK2B, PTMS, PTP4A2, PTPN2, PTPN4, PTRHD1, PUF60, PUM1, PUM3, PXN, PYHIN1, QRICH1, R3HCC1, RAB14, RAB4B, RAB5B, RAB5IF, RAB6A, RABAC1, RAD21, RALGAPA1, RALGDS, RANBP1, RASA2, RASAL3, RASSF5, RASSF7, RBBP7, RBM25, RBM27, RBM3, RBM39, RBM48, RCBTB2, RECQL, REEP5, REL, RELA, RER1, RETREG3, RGS14, RHEB, RHOF, RHOG, RIC8A, RILPL2, RIPOR2, RNASEK, RNASET2, RNF11, RNF113A, RNF130, RNF145, RNF149, RNF181, RNF187, RNF44, RNFT1, ROCK1, RPAP2, RPF1, RPL23, RPL27A, RPL28, RPL36A, RPN1, RPS10, RPS2, RPS26, RPS4X, RPS4Y1, RRAS2, RSAD1, RSBN1, RSRC2, RSRP1, RSU1, RTF1, RTF2, RTN4, RTRAF, RWDD1, S1PR4, S1PR5, SAFB2, SAMD3, SAMM50, SAP30BP, SARAF, SBDS, SCAF11, SCAF4, SCAMP3, SDAD1, SDCBP, SDF2, SDF2L1, SEC31A, SEC61A1, SEC61B, SEC61G, SEC62, SEL1L, SELENOH, SELL, SENP6, SEPTIN1, SEPTIN6, SEPTIN7, SEPTIN9, SERF2, SETX, SF3A1, SF3A2, SF3A3, SF3B1, SF3B2, SF3B3, SF3B5, SH2D1A, SH3BGRL, SH3BGRL3, SH3BP1, SH3BP5, SHC1, SHISA5, SKAP1, SLC16A7, SLC25A3, SLC25A38, SLC25A5, SLC35A1, SLC35H1, SLC75A1, SMARCAD1, SMARCE1, SMDT1, SMG1, SMG7, SMIM10L1, SMIM15, SMIM29, SMIM7, SMNDC1, SNAP23, SNRNP200, SNRPA, SNRPA1, SNRPD1, SNRPE, SNRPF, SNRPG, SNX20, SNX3, SOD1, SON, SP110, SPCS3, SPG7, SPON2, SPTBN1, SQSTM1, SRGN, SRRM1, SRRM2, SRSF10, SRSF11, SRSF3, SRSF8, SRSF9, SSRP1, STARD3NL, STARD7, STAT4, STAT6, STK10, STK16, STK17B, STK38, STMP1, STT3A, STX10, SUN2, SUPT4H1, SUPT5H, SUPT6H, SYAP1, SYNE1, SYNGR2, SYTL1, SYTL2, SZRD1, TAF12, TAGAP, TANK, TAP1, TAP2, TAPBP, TBC1D10A, TBC1D10C, TBCA, TBCB, TC2N, TCEA1, TCF7, TCIRG1, TDP2, TECR, TERF2IP, TGOLN2, THOC2, THOC7, THUMPD3, TIGIT, TINF2, TLN1, TM9SF2, TMBIM4, TMBIM6, TMC6, TMC8, TMED2, TMED7, TMED9, TMEM165, TMEM170A, TMEM179B, TMEM216, TMEM258, TMEM35B, TMEM43, TMEM50A, TMUB2, TMX1, TMX4, TNFAIP8, TNIP1, TNPO3, TOMM20, TOMM22, TOMM40, TOX4, TPD52, TPD52L2, TPP2, TPR, TPT1, TRA2B, TRABD, TRAPPC4, TRIM38, TSC22D4, TSEN34, TSG101, TSPAN14, TTC17, TTC38, TTC39C, TUBA1B, TUT4, TVP23B, TXN, TXN2, TXNDC17, TXNIP, TYROBP, U2SURP, UBA7, UBE2A, UBE2B, UBE2G1, UBE2L3, UBE2N, UBE2Q2, UBE3A, UBQLN1, UBXN1, UBXN4, UFL1, UFM1, UGP2, UNC45A, UPF2, UQCR11, USP15, USP33, USP34, USP39, UTP3, UTRN, UVRAG, VAMP2, VASP, VDAC2, VHL, VIM, VPS13C, VPS26C, VPS29, VPS35, VPS36, VPS4B, VPS72, WDR45, WDR82, WHAMM, WSB1, WTAP, XCL1, XCL2, XRN1, YARS1, YJU2B, YPEL3, YWHAB, YWHAG, ZBTB38, ZBTB7A, ZC3H13, ZC3H15, ZC3H18, ZCCHC17, ZFAND5, ZFP36, ZFP36L1, ZFP36L2, ZFR, ZNF263, ZNF277, ZNF32, ZNF580, ZNF600, ZNF655, ZNF706, ZNF737, ZNHIT1, ZYX

Column: Table_4.xlsx-subcluster_3_severe_vs_healthy-CD16_CD8_TEMRA_3_severe_vs_healthy
Genes (1067): ABI3, ACAA2, ACADVL, ACIN1, ACSL5, ACSS1, ACTN4, ACTR6, ADAM8, ADAR, ADGRG1, ADRB2, ADSS2, AHNAK, AIP, AK3, AKNA, ALKBH5, ALKBH7, ALOX5AP, AMD1, ANAPC5, ANKLE2, ANKRD10, ANKRD11, ANKRD44, ANKRD49, ANTKMT, ANXA11, ANXA2R, ANXA6, AP2M1, AP2S1, APBB1IP, API5, APOBEC3G, ARF1, ARF3, ARF4, ARFGAP3, ARGLU1, ARHGAP1, ARHGAP17, ARHGAP25, ARHGAP45, ARHGEF1, ARHGEF3, ARID1A, ARID1B, ARID4B, ARIH2, ARL4C, ARL6IP5, ARLN, ARMC1, ARPC2, ARPC3, ARPC5, ARPC5L, ASH1L, ATF1, ATF7IP, ATM, ATP1A1, ATP5F1C, ATP5F1E, ATP5MC1, ATP5MC2, ATP5MC3, ATP5MG, ATP5PB, ATP5PF, ATP5PO, ATP6AP1, ATP6AP2, ATP6V0C, ATP6V1G1, AUP1, AURKAIP1, BANF1, BATF, BAX, BAZ1A, BAZ1B, BAZ2A, BCAP31, BDP1, BIRC6, BLOC1S1, BNIP2, BORCS7, BRD2, BRD3, BRD8, BRK1, BTF3, BTG2, BTN3A3, C11orf21, C12orf57, C12orf75, C12orf76, C1orf162, C1orf21, CALM1, CALM2, CALM3, CANX, CAPRIN1, CAPZA2, CARD16, CARHSP1, CASP1, CASP8, CAT, CBLB, CBX3, CCDC107, CCDC12, CCDC25, CCL3, CCL4, CCL4L2, CCL5, CCM2, CCNH, CCNL1, CCS, CCT2, CCT3, CCT8, CD164, CD2, CD244, CD27, CD320, CD37, CD3G, CD44, CD58, CD6, CD69, CD7, CD84, CD8A, CD96, CDC25B, CDC26, CDC40, CDC42SE2, CDK17, CDK2AP2, CDK4, CDK5RAP3, CDKN1B, CDKN2D, CENPC, CEP57, CFDP1, CHD9, CHFR, CHLSN, CHORDC1, CHURC1, CIAO1, CIAO2B, CIB1, CLIC1, CLIC3, CLINT1, CLK1, CLTA, CMAS, CMC1, CNDP2, CNN2, CNOT1, CNOT6L, CNPPD1, COA6, COA8, COMMD1, COMMD3, COMMD7, COMMD8, COMT, COPB2, COPE, COPS5, CORO7, COTL1, COX16, COX17, COX4I1, COX5A, COX6A1, COX6B1, COX7A2L, COX7C, COX8A, COXFA4, CPSF3, CRBN, CRIP1, CRLF3, CRTAP, CSDE1, CST7, CSTB, CTSD, CTSS, CWC15, CWC25, CXCR4, CYB561, CYB5R3, CYC1, CYCS, CYFIP2, CYTH1, CYTH4, CYTIP, DAPK3, DARS1, DAZAP2, DCAF10, DCTN1, DCTN3, DDIT4, DDX1, DDX19A, DDX39A, DDX3Y, DDX54, DEDD2, DEF6, DENND1C, DERL1, DGKD, DGUOK, DHX8, DMAC1, DNAJA2, DNAJB1, DNAJB14, DNAJC7, DPP7, DPYD, DRAP1, DTX3L, DUSP1, DUSP12, DUSP2, DYNC1LI1, DYNLT3, EAPP, ECD, ECH1, ECHS1, EEF1D, EIF1B, EIF2AK2, EIF2S1, EIF2S2, EIF3G, EIF3K, EIF3L, EIF3M, EIF4A2, EIF4B, EIF4E2, EIF4G1, EIF4G2, EIF5, EIF5A, EIF5B, ELAVL1, ELF1, ELOA, EMB, EMC4, EMC6, EMC7, ENSA, EOMES, EPB41, EPRS1, ERAP2, ERCC5, ERLEC1, ERP44, ESD, ETFA, ETS1, EVI2B, EWSR1, EZR, FAAP20, FAM177A1, FAM199X, FBXO7, FCGR3A, FCMR, FCRL3, FERMT3, FGD3, FGFBP2, FGFR1OP2, FGR, FKBP1A, FKBP5, FLI1, FLNA, FLOT2, FNTA, FOXO3, FOXP1, FRYL, FTL, FYN, FYTTD1, GANAB, GAPDH, GAPVD1, GART, GATA3, GBP1, GCC2, GCLM, GGNBP2, GIMAP4, GIMAP6, GIMAP7, GIT2, GLIPR1, GLIPR2, GLO1, GMFG, GMPR2, GNAI2, GNAS, GNB2, GNLY, GNPTAB, GNPTG, GOLM2, GOPC, GPBP1, GPCPD1, GPSM3, GPX4, GRB2, GRK6, GSS, GTF2B, GTF2I, GYG1, GZMA, GZMB, GZMH, H1-2, H1-3, H2AZ1, H2AZ2, HADHA, HADHB, HARS1, HERC2, HEXB, HIKESHI, HINT1, HK1, HLA-B, HLA-DPA1, HLA-DQA1, HLA-DQA2, HLA-DQB1, HLA-DRB1, HLA-DRB5, HLA-F, HM13, HMGB1, HMGN1, HMOX2, HNRNPA1, HNRNPC, HNRNPDL, HNRNPK, HNRNPUL1, HNRNPUL2, HOPX, HP1BP3, HPCAL1, HPS1, HSF1, HSP90AB1, HSPA5, HSPE1, HTATIP2, ICAM2, ID2, IDS, IER2, IFI16, IFI27L2, IFITM1, IFNAR2, IK, IKZF1, IL10RA, IL16, IL27RA, IL2RB, IL7R, ILF3, ILKAP, INTS11, IPO5, IQGAP1, IQGAP2, ISG20, ITCH, ITGA4, ITGB1, ITGB2, ITGB7, ITK, ITM2A, IVD, JAK1, JTB, KANSL1, KARS1, KAT7, KCNA3, KCNAB2, KDM2B, KDM4C, KDM5A, KDM5B, KHDRBS1, KIF5B, KIR3DL1, KIR3DL2, KLF2, KLF3, KLF6, KLHL24, KLRC4, KLRD1, KLRG1, KMT2A, KMT2E, KPNA3, KRAS, KRTCAP2, KXD1, LAMP1, LAMTOR1, LAP3, LAPTM4A, LAPTM5, LASP1, LCK, LDLRAP1, LETMD1, LILRB1, LIX1L, LMAN2, LMF2, LMO4, LNPEP, LPAR6, LPCAT1, LPP, LPXN, LRBA, LRP10, LRPAP1, LSM5, LSM6, LSM8, LTAP1, LY6E, LY9, LYAR, LYSMD2, LYST, M6PR, MACROH2A1, MAEA, MAGOH, MAP2K3, MAP3K8, MAP4, MAP7D1, MAPK1IP1L, MAT2B, MATK, MBNL1, MCL1, MDH1, MDH2, MESD, METTL23, METTL5, MGAT2, MGAT4A, MIB2, MICOS13, MIER1, MIIP, MOAP1, MOB1A, MOB2, MOB3A, MORF4L1, MPC1, MPC2, MRFAP1, MRFAP1L1, MRPL10, MRPL16, MRPL20, MRPL3, MRPL49, MRPL54, MRPL57, MRPS10, MRPS12, MRPS18B, MRPS2, MRPS23, MRPS7, MSN, MT-ATP6, MT-ATP8, MT-CO3, MT-CYB, MT-ND1, MT-ND2, MT-ND3, MT-ND4, MT-ND4L, MT-ND5, MT-ND6, MT1X, MT2A, MTCH1, MTIF3, MTR, MVP, MYADM, MYCBP2, MYD88, MYO1G, MZT2B, NAP1L4, NCALD, NCBP2AS2, NCKAP1L, NCOA7, NCOR1, NCOR2, NCSTN, NDFIP1, NDUFA11, NDUFA3, NDUFA6, NDUFB10, NDUFB11, NDUFB6, NDUFB7, NDUFB9, NDUFC1, NDUFC2, NDUFS5, NECAP2, NFATC2, NFATC3, NGRN, NHERF1, NIBAN1, NIN, NKAPD1, NKG7, NLRC3, NLRC5, NME2, NMRAL1, NOP53, NOP58, NPM1, NRBP1, NSD3, NSG1, NSMCE1, NT5C, NUB1, NUCKS1, NUDC, NUDT16L1, NUP54, NUTF2, OASL, OCIAD1, OCIAD2, OFD1, OGA, OGDH, OGFR, OPTN, OS9, OSBPL8, OST4, OSTC, OTUB1, P2RY8, PABPN1, PAFAH1B3, PAPOLA, PARP4, PAXX, PCBP1, PCM1, PCMT1, PDCD10, PDCD2, PDCD4, PDCD7, PDE3B, PDE6D, PEBP1, PET100, PFDN1, PGLS, PHB2, PHF3, PHKG2, PHPT1, PIK3CD, PIK3R1, PIK3R5, PIP4P1, PITHD1, PLAC8, PLEKHF1, PLEKHJ1, PNKD, PNKP, PNN, PNPLA8, POLD4, POLR2C, POLR2E, POLR2F, POLR2K, POLR2L, POLR3GL, POLR3K, POMP, POP4, PPCS, PPDPF, PPID, PPIG, PPM1G, PPM1K, PPM1M, PPP1CA, PPP1R12A, PPP1R18, PPP1R7, PPP3CC, PPP4R3B, PPP6R1, PPP6R3, PRDM2, PRDX5, PRDX6, PRF1, PRKACB, PRKCB, PRKCH, PRMT1, PRMT2, PRPF19, PRPF40A, PRPF6, PRPF8, PRR5, PRR5L, PRRC2A, PRRC2B, PSENEN, PSMA4, PSMA5, PSMA6, PSMB4, PSMC3, PSMD5, PSMD6, PSMD9, PSMF1, PTGER2, PTK2B, PTMS, PTP4A2, PTPN22, PTPN4, PTPRA, PUM1, PUM3, PXN, PYHIN1, QRICH1, RAB2A, RAB5B, RAB5C, RAB5IF, RAB8A, RABAC1, RAD21, RALBP1, RALGDS, RALY, RASA2, RASAL3, RASSF5, RASSF7, RBBP7, RBM27, RBM3, RBM39, RBM48, RCBTB2, REEP5, RER1, RETREG3, RFTN1, RGS3, RHOG, RIPOR2, RNASEH2C, RNASET2, RNF125, RNF130, RNF145, RNF167, RNF187, RNF216, RNF44, RNF5, RNFT1, RNH1, ROCK1, ROMO1, RPAP2, RPL10A, RPL11, RPL12, RPL18A, RPL27A, RPL28, RPLP1, RPS10, RPS17, RPS19BP1, RPS26, RPS27, RPS4X, RPS4Y1, RPS9, RRAS2, RSF1, RSRC2, RSRP1, RTF1, RTF2, RTN4, S100A4, S1PR1, S1PR4, S1PR5, SACM1L, SAFB2, SAMM50, SAP30BP, SARAF, SAT1, SAT2, SCAF11, SCAF4, SCAMP2, SCAMP3, SCAND1, SCML4, SDAD1, SDCBP, SDF2, SDF4, SDHB, SEC11C, SEC22B, SEC31A, SEC61B, SEC62, SECISBP2L, SEL1L, SELENOH, SELL, SELPLG, SENP6, SEPHS2, SEPTIN1, SEPTIN6, SEPTIN7, SEPTIN9, SERF2, SERINC1, SERINC3, SERPINB1, SETD2, SETX, SF1, SF3A1, SF3A3, SF3B1, SF3B2, SF3B3, SF3B5, SH2D2A, SH3BGRL3, SH3BP1, SH3KBP1, SHKBP1, SIT1, SKAP1, SKAP2, SLA2, SLC16A7, SLC25A3, SLC25A5, SLC35A1, SLC35H1, SLC44A2, SLTM, SLU7, SMAP1, SMAP2, SMARCA5, SMARCAD1, SMARCC2, SMARCE1, SMCHD1, SMDT1, SMG1, SMG7, SMIM10L1, SMIM15, SMNDC1, SNAP23, SNRPA, SNRPA1, SNRPD1, SNRPF, SNRPG, SNRPN, SNU13, SNX17, SNX2, SNX20, SNX3, SON, SPAG7, SPCS2, SPG7, SPOCK2, SQSTM1, SRGN, SRP14, SRP9, SRRM2, SRSF10, SRSF11, SRSF8, SRSF9, SS18L2, SSRP1, ST13, STARD3NL, STARD7, STAT3, STK10, STK17B, STK38, STMP1, STT3A, SUB1, SUMO2, SUN2, SUPT16H, SUPT4H1, SUPT5H, SUPT6H, SYAP1, SYF2, SYNCRIP, SYNE1, SYNE2, SYNGR2, SYTL1, SYTL2, SYTL3, SZRD1, TAF11, TAF12, TAGAP, TANK, TAPBP, TBC1D10C, TBP, TBX21, TC2N, TCEA1, TCERG1, TCF25, TCF7, TCIRG1, TDP2, TECR, TERF2IP, TES, TGFB1, TGOLN2, THOC2, THUMPD3, TIGIT, TIMM8B, TKT, TLE5, TM9SF2, TMBIM1, TMBIM4, TMBIM6, TMC6, TMC8, TMED10, TMED4, TMED7, TMED9, TMEM109, TMEM165, TMEM258, TMEM43, TMEM50A, TMEM59, TMUB2, TMX4, TNFAIP3, TNFSF14, TNIP1, TNPO3, TOMM22, TOMM40, TOMM5, TOMM6, TOX4, TPD52, TPD52L2, TPM3, TPP2, TPST2, TPT1, TRA2B, TRABD, TRAPPC4, TRIM38, TRIM69, TSC22D3, TSC22D4, TSEN15, TSEN34, TSG101, TSNAX, TSPAN14, TTC17, TTC38, TTC39C, TUBA1B, TVP23B, TXN2, TXNDC9, TYROBP, U2SURP, UBA7, UBAC2, UBC, UBE2B, UBE2F, UBE2L3, UBE2N, UBE2Q2, UBE2V1, UBE3A, UBQLN1, UBXN4, UCHL5, UFL1, UFM1, UGP2, UNC45A, UPF3A, UQCR10, UQCR11, USP14, USP15, USP33, USP39, UTP23, UTP3, UVRAG, UXT, VAV1, VDAC3, VEZF1, VHL, VPS13C, VPS4B, VPS72, WBP1, WBP2, WDR37, WDR82, WHAMM, WSB1, WTAP, XBP1, XCL1, XCL2, XRN1, XRN2, YARS1, YIPF3, YJU2B, YPEL3, YWHAB, YWHAG, ZBTB1, ZBTB38, ZBTB7A, ZC3H13, ZC3H15, ZEB2, ZFAND5, ZFP36, ZFP36L1, ZFP36L2, ZFR, ZGPAT, ZNF263, ZNF277, ZNF580, ZNF638, ZNF655, ZNF737, ZNHIT3
